Paper: PMC10679662 (part 1 of 2)
Source: Rummagene, which extracts columns of genes from supplementary tables. Genes are given as human symbols even where the study used another organism, and not in the table's order.

Column: mmc2.xlsx-NC-D3-ZEB2-siRNA-Downregulated-Unnamed_7
Caption: significantly differentially expressed, with 218 genes up-regulated and 123 genes down-regulated (Figure 2B, top; **Table S1**)  Table S1. Differentially enriched genes identified in the ZEB2 siRNA knockdown, related to Figure 2
Genes (96): CDH7 FLRT3 DAB1 SLC12A8 LOXL1 ASTN1 PROX1 SEZ6 LMO1 ADORA1 ETV1 ARSI TNN ZFP3 KCNH5 CACNG8 PODNL1 SPATA31A3 SYT9 WSCD2 XRN1 HESX1 NRCAM NPAS1 BST2 MAP3K12 TAL1 PAX5 TRANK1 SUSD1 GALNT10 CSMD2 MYOZ1 HES3 LMO2 IQSEC3 PAPLN RSPO2 CAMK4 AMHR2 C16orf89 DNAH1 NCAM1 THEM4 NRIP3 PTGS1 MYO18B EBF4 VCAM1 KAT7 NPY5R HRH2 OTX2 PAPPA2 ZBTB20 FCGBP LEKR1 PDE2A MARCHF4 CCDC3 KLHL13 RHOU ZNF585B CACNA2D4 PAK3 TRPC4 ZIC1 TMEM59L LDAF1 FXYD7 FOXB1 SYTL1 APAF1 TLE5 GDAP1L1 RIN3 H1-4 SHISA2 IRF2BPL NPL LRRC55 SNCAIP OTX1 ST8SIA6 PRPH TET2 RASSF10 DMXL2 ETV3L IDNK CPS1 CHD9 DNAJC13 GRIK2 ADGB BARHL1

Column: mmc2.xlsx-NC-D3-ZEB2-siRNA-Upregulated-Gene_Symbol
Genes (208): TNNT2 VAV3 DTX4 DUSP1 ANXA3 SOCS3 NXPH2 ENC1 PCSK9 EDNRB RGS5 SHISAL1 TAC1 ALCAM ADAMTS1 MED12L ELAVL3 PHLDA3 ENPEP BMPER RSPO3 MSX2 PLPP2 PPIF ACKR3 LRRN3 TMCC3 LRATD2 NWD2 TMEM255A JDP2 PAX7 FGFR3 PRTG KCTD12 DLC1 BTG3 BMP4 NR2F2 ZBTB7C ADAMTS15 TUBB3 CRABP2 BAG2 RNF43 SLC7A5 SOX3 ANXA2 RIPOR2 CCDC88C HS6ST2 FAM89A ZNF185 EGLN3 SIPA1L2 DLL1 DLX5 TMTC1 GATAD2B SPOCK1 SOCS2 KIAA1755 COLEC12 STOML3 ARL4C HSPA1B WLS TAGLN2 DNER ID4 RHOB ESRP2 WNT8B ITPKB THAP3 SLC2A3 ERO1A PLEKHH3 TNFRSF11B ALKAL1 IRF2BP2 ANKRD33B FGF17 SERPINB9 AMIGO2 NT5M FOXD3 ARHGEF38 GAS1 STX17 CHST11 DDAH1 NRG1 VEGFB SMYD2 MAPKAPK2 GRHL3 CDKN1A RCN3 CCN1 BRI3BP MGAT5 CHSY1 SLFN12 SWAP70 WNT3A RAB39A CDC42EP1 TFAP2B CPZ SEMA3D KRT19 BMP5 IRS2 LHFPL6 MTSS2 KIF1A ARRDC4 CDON MAFK SERTAD1 FGFBP3 OGFR CST3 PCDHAC2 HAND1 CSNK1G1 HTR1D TRIM5 ADAMTS19 BTG2 CCN2 PROM1 KITLG XYLT1 SNAI2 KCNG1 TANC1 DLX3 GADD45B SIAH2 PLAU MSX1 GPR137B PLEKHF1 EDN1 GADD45A CCDC80 AMOTL1 HES6 NOG SEMA3C DCHS2 THBS1 ID1 STC2 DPYSL4 CASZ1 GREM1 DOK6 SPSB4 SMAGP R3HDM2 OLIG3 COL26A1 FGF19 ITGA6 IGFBP5 KCND1 PPP3CC ATF3 BMP2 SESN1 TXNIP ADCYAP1 PIGA SOX9 PKM ATP8B1 NPY MUSTN1 SMAD6 TUNAR DACH1 PIEZO2 PTCH1 HAPLN1 TTC29 HMOX1 COL9A3 LDHA NRP1 AJUBA DIO3 FBN2 SLC2A14 TFAP2C ATP8B3 VSTM2B STON1-GTF2A1L KRT18 SP6 PAPPA PCSK2 PLK2 TNFRSF10C TMED7-TICAM2 SULF2

Column: mmc2.xlsx-NC-D5-ZEB2-siRNA-Downregulated-Gene_Symbol
Genes (273): LGALS3BP ESRRB PIGA TRIM9 STUM CLGN LMX1B KIAA1614 MTERF2 RND3 EHMT1 LHX5 LZTS1 AXIN2 SEPTIN3 RSPO3 ADCYAP1R1 AMPH CNMD ZIC2 ADAMTS15 SP8 KDR PAX3 DDN CHRNA7 RTN1 TMEM132D DPY19L1 ABCF2 NAV3 SERTM2 SPATS2L APLP1 ITPR1 SCN1A SYTL2 ROBO3 ELAVL2 TRPM8 RAB30 GRM3 APCDD1 ZNF521 POU4F1 SHROOM3 GNAO1 BOC OTX2 PPP1R17 EMX2 NECAB2 FZD10 WNT10B C6orf118 GABRA3 GPR27 SYT11 NWD2 TIAM2 ADCY9 CNTFR CAMK1 LMO1 ADAM23 ARHGAP15 ST8SIA2 BARHL1 INKA2 PAX2 FRZB WNT3 NIFK SLC35F1 COLEC12 CMKLR1 GRIA1 PRKCB ASTN1 TRIM49D1 PHLDB2 TPBG SYT4 BRCA2 SLC6A8 GRIA4 CLEC18A RARRES1 SLIT1 ARHGEF11 MLXIP GAP43 NOVA2 FGFR2 ZEB2 PLXNA4 MAP6 C1orf226 ENPP2 MSX1 ZNF793 NRIP3 SOX5 KLHDC8A FGF14 EPHB1 PTX3 IL11RA NELL2 RTN4RL1 WNT1 EPDR1 PPP1R1A PAX6 DDX41 NMT2 PMEL ADGB PKHD1 GNE KCNA1 MAPK12 GEM PTN NPIPA8 CNKSR3 NRN1 COL14A1 WNT7B ITGA8 PAMR1 SLC38A4 FAIM2 HDC INPP5B FABP7 COQ10A ONECUT1 RFX4 PNMA2 NDST4 LGI2 PYGL CRHR1 EPHA4 NEUROD4 SP5 NKD1 FGFR4 SLC1A3 RSPO2 WNT3A EN1 GPC2 FAM107B FAM219B PEG10 TRABD2B ZFHX4 SACS SMIM11 CD74 KCNA4 IGDCC3 TMEM253 WNT5B LMX1A CDHR1 C2CD2 SEZ6 POU3F2 MTCL3 ADCY1 SOX9 JPH4 CLVS2 DPYSL5 USP44 ETV1 RASL10B ME2 CLEC19A DOK5 SLC7A11 VAT1L KIF5A SNAP91 SCUBE2 ASS1 MYOM2 DEAF1 FBN1 SLC45A3 CNTN6 ARHGEF9 ILDR2 SNX7 SV2C CNTN2 CXCR4 FAM124A FOXD3 LGI1 DGKB PTPRD ZPLD1 WSCD1 LRIG3 LRRC4C FJX1 PAX7 EPHA7 NETO2 TMEM132C ATP1A2 BST2 TCF4 NOTUM ARTN ZBTB20 CDH2 NHLH1 INSIG1 PDE1B NCS1 ZNF248 MYLK ALDH1A3 HMGCS1 PRR3 KCNQ5 SOX21 NCAN CLU ANK2 DMBX1 ARHGEF40 EGFL6 DLL3 LPAR4 DNAJB5 ITGA9 LIN52 FZD1 VEPH1 CAPN15 ARHGAP19 BTBD17 NXPH4 CACNG7 ST8SIA3 CDH9 PAPLN POU3F1 COLGALT2 TLE1 PURG NOS2 ASNS MMP16 SMOC1 CRB2 FST TOMM40 PPEF2 LMO3 MDC1 OLFM3 PWWP2A MAB21L2 JAG1 CADPS ZIC5

Column: mmc2.xlsx-NC-D5-ZEB2-siRNA-Upregulated-Gene_Symbol
Genes (753): GC IGF2 PTCH1 RIMS1 YIPF2 PDLIM3 VANGL1 PLS1 KIF13B PLCE1 MAL2 PLEKHA2 LAMC2 SFN PRLR ERMP1 SPINT2 CCPG1 ZNF583 NR3C1 MYO7A CYB5A SULF1 WNT6 LMOD1 TEAD3 ERO1A PPM1L DACT2 NRIP1 THEM6 PTK2B L1TD1 ASTN2 VCAM1 USP53 SOX6 TMPRSS11F CCBE1 S100A10 NID1 MAOA MEOX1 TOR4A MMP2 SYNJ1 SLFN13 RGL3 LRP5 ILDR1 PDE11A KDM6A MARVELD3 FMR1 SH3BGRL2 CLDN6 KLF5 USP25 XPC COL5A2 MTF1 HLA-C PKP3 FBXO2 STOM EFEMP1 EPPK1 PROM1 POF1B UGP2 F11R VTCN1 EYA2 EZR USP40 DOCK10 HECW2 MEIS2 SNX18 SGPP1 KRT19 NABP1 VGLL3 SIAH2 OSTF1 PATJ VGF ELF5 TDRP PRDM12 KIF1A LRP1B FBXL6 PLCG2 PDE4D MATN2 GPC3 ANXA11 NBEA CCN1 TBC1D9 KRT7 RASSF7 DSP PSD4 CAV2 STARD10 DCN NAV2 KDM7A SLC39A14 PRSS12 FOXC1 NUAK1 BAMBI TNFAIP1 RNF43 DOCK9 LAMA5 ITGB6 CGA SLC7A5 ZFP36 MCOLN3 HOPX PDE3A GJB2 FBN2 FILIP1L MAFK ABCB4 CAST RHOU PPL ITGA2 BAALC ZNF804A SOWAHB ITPRID2 USP47 AMOT PCDH11X EML5 CAPN1 SULF2 PRSS16 ABCA12 SLC27A2 PRKAA2 NXPH2 DBNDD1 CNTNAP2 NCOA7 MSX2 CHSY1 SERTAD2 GABRP CLHC1 C1GALT1 AP1M2 CGN ESYT2 CSGALNACT1 RAP2C ABCA4 SLC6A4 LTB PTPN14 LRATD1 LGALS8 ADAMTS19 ANO9 MAF TAP1 LAD1 ATP6V0A4 CARMIL1 FAR2 GUCY1A1 AMOTL2 GATA3 THRB DNAJC6 EPSTI1 FOXC2 GRAMD4 ARID5B ZNF750 IGFBP7 DERA BNIPL NNT EPAS1 IL17RA FLNB SLFN5 TRPV6 LDLRAP1 EPHA1 BBS9 SKIL GRK5 SPIN4 RAB11FIP1 LGALS3 MTUS1 SEMA3D MACIR SYNPO BMF ENPP5 LPP SPNS2 SERPINE1 SCN9A SLC9A7 NEDD9 EFNB2 RAB20 MXRA8 IRX3 PCP4L1 PDLIM1 COL26A1 DKK2 KCNJ13 ADAMTS18 CLDN23 BCAM ESRP1 NRP1 SHANK2 SSH3 PRSS22 DAG1 BACH1 FZD6 CRISP3 FBXO25 DNAJC1 AHR F2RL1 NHERF1 NKX2-6 MME PXDC1 SPINT1 MATCAP2 ELF1 GCNT2 DLX2 PLEKHA7 OBSL1 LACC1 PDGFRL SGCG ANXA1 ANXA3 CPVL TNC MFGE8 MYO6 HIVEP2 SLC39A11 ARHGEF38 MAP7 VGLL1 CLDN3 SGPP2 MAP1LC3C COL1A1 PIK3CB SUSD4 LY6E SPMIP5 SMAD6 ADGRG6 COL11A2 CA3 CNNM3 JDP2 ANXA2 SUCO HPN BICDL2 TBC1D4 LRRK2 ARHGAP10 PRSS23 SLC25A23 TES ALCAM MLPH ARHGAP29 MMP9 CPZ IRX5 FERMT1 RARB CCDC120 CREB5 CTHRC1 FREM2 JPH2 S100A11 ELK3 KCNV1 HTRA1 MYOF TP63 HNMT ZFP64 OSBPL3 P2RY6 JCAD SYNJ2 PRRT4 GSDME CAMK2D PARVA REV3L OLFML2B TMPRSS2 VAV3 SLC2A3 VWDE SH2D3A PERP MUC1 EDNRB CTAGE4 CXCL14 SLITRK6 VPS13D ARHGEF19 ACP3 DLX5 ARL10 NPY WDFY3 AHNAK TPM1 ATP13A4 ERVH48-1 ATP9A AMER2 CLUH ANKRD22 SPTLC3 NMNAT2 KIT SMOC2 CEBPA ECHDC2 PODXL CKMT1A FGD4 CLDN4 ENPEP VWA2 MUC16 ACKR3 LYPD3 SPRY1 IGFBP3 FLNC ICOSLG B3GNT7 PXN DHRS3 MMRN1 ST14 INPP5D ANKRD1 CFTR KCNK12 ICA1 GUCY1B1 WHRN XKR4 TPD52 SLC37A1 NADSYN1 SAT1 FBLIM1 WWC1 ANXA9 TMPRSS13 ARID3B SHTN1 EPB41L3 WFDC2 RCAN3 LTBP1 CD59 ANKRD34B BIRC3 GRHL3 RIPK4 ANKRD33B SLC35F2 PLAU CPXM2 IFI16 ZNF395 UBE2J1 PAX1 CSRP1 HDAC7 SLC2A13 IGSF3 CCN2 TJP1 TP73 PDGFB RNF213 CBLC APOE PCDH8 HAPLN3 STYK1 MAB21L4 FAM111A IKZF2 HPGD FOS UNC5C TGFB2 EPHB6 ST6GALNAC2 PPP1R13L TCERG1L TRIM55 ZNF836 CCKBR IGSF11 ST8SIA6 SLC7A2 TAGLN2 MBNL3 LAMB1 HAPLN1 PIEZO1 ARL4C KRT18 SELENOP SYNGR2 SYT7 MYCT1 AFAP1 STAP2 IL36RN CD9 ARAP2 TANC1 SLC16A1 VAMP8 CD99 TENT5B SERPINB9 CDH3 PHLDA1 NR2F2 ACAN CYP1B1 SPHK1 SLN STARD5 CROT SFXN3 APCDD1L CREG1 MARK1 YAP1 MAN1A1 ELF3 EFNA1 TOX FREM1 RBFOX1 PLEKHF1 ACOX1 TESMIN ERRFI1 NECTIN4 PPHLN1 ISL1 MACC1 SOX15 KIF26B SLCO2A1 FOXI3 C2orf15 CSF2RA PPP1R3B HAND1 TMCC3 BMP3 NCK2 CHN2 ACTA1 TRIML2 IGFN1 CDH1 RIMS2 TLR6 KRT8 EPHB3 MYL12B ADAMTS17 SEMA3E EPN3 GALNT3 ARHGDIB LRATD2 EPS8L2 ABCG2 SCNN1A BCL2L11 DRAM1 RBPMS RBM47 PIK3C2G TAGLN SAMTOR ITGB5 YPEL2 CTSV PWWP2B LNX1 KREMEN2 COL7A1 GRHL1 FOXE3 ITPR2 TJP2 NOCT RASGEF1B GATA5 TMEM54 CLIC5 SLCO4C1 MANSC1 PLEKHN1 HEY1 PAK6 GATA2 AICDA AGL TACSTD2 RBBP8NL NFKBIA SH3GL3 SIX1 PPM1H KIAA1671 TSPAN2 LIMCH1 TWIST1 CLDN7 DAPK1 MORN3 RASGRF1 DMKN TNFRSF12A TGFBI PRSS8 RHOBTB3 OSBPL10 FSTL1 ID1 CRB3 MYO1C MARVELD2 ERP27 TIMP3 AQP1 S100A16 KIAA0040 AK3 RABGAP1L COBL COL18A1 MYBPC2 MUC4 DLX4 TNFSF15 EDN1 NPPB SDC4 COL21A1 SMAGP LCP1 OTX1 TRIM5 EGFR MTMR1 SVOPL ZNF503 SLC27A6 DSC2 FOSL2 GPRC5A ACER3 OLFML3 SPTLC2 AJUBA DDIT4L ZBTB7B THBS1 UTRN MUC15 HS6ST3 TMPRSS4 ALPK2 C11orf52 PLA2G4F CTSZ RIPOR1 CDC50B KRT17 TYRO3 LRRC3B KCNJ2 ERG SMAD7 LIFR GCOM1 ESRP2 ZFP36L2 DLX3 ATP2C2 SH2D4A ACTC1 PDPN PKP2 DNAJC15 SEPTIN6 ATP12A USP28 RASEF GPRC5C FAM110C LRRC1 SNX24 ADAM12 OVOL1 SNTB1 SYDE2 DSG2 DLX6 LEPR BCL9L RNF144B MROH1 TRIM38 SIK3 LRRN4 TMEM40 TRIM29 TGM1 VASN BSPRY P3H2 SLC19A2 MDGA1 RFFL KDF1 TBX3 IFNLR1 MAPK13 HES2 IRF6 PTPN6 MAFB SOCS3 SALL3 IL6ST BCAP29 DDAH1 PRDM1 BANK1 CDS1 EDIL3 TRPC6 NID2 HS6ST2 NKX3-1 EFCAB14 C1orf210 KIAA1217 TMEM154 EYA1 FAM89A FAM110B RAB25 NPNT MXRA5 RANBP2 ARHGAP8 CGNL1 PTH1R CAPG BMPER TRAF3IP2 KCNK1 RIN3 FRS2 GPR78 NBEAL2 MET FAM169A TMCO4 MERTK SAMD4A SGMS2 USP43 TNFRSF21 ITPR3 PALM2AKAP2 HSPA4L INHBA GPR37 SACK1B FGFR3 IQSEC3 SH3BP5 ELL2 ATP8B1 BNC1 TMEM135 NCCRP1 TNFSF8 ZNF600 IRF2BP2 RAB17 ANK3 FN1 IL17RE ARL11 COL16A1 HLA-DOA FOXI2 EPCAM EEF1A2 PRR15 ZNF165 KCNMA1 GRHL2 GRAMD2B MYZAP DRC4 SLFN11

Column: mmc6.xlsx-Sheet1-Supplemental_Table_5
Caption: Top motifs are shown in the table and full motif output is reported in **Table S5**  Table S5. Primers used in this study
Genes (32): TUBB3 SLC15A3 ID2 NTRK3 EGR2 SLC17A6 POU4F1 ZIC1 ISL1 SOX2 RPL13 CDH1 ZEB2 SOX10 PAX7 NTRK1 MSX1 MPZ GAP43 FOXD3 MSX2 HEY2 RUNX1 TFAP2A PRPH PAX3 SOX9 PMP22 S100B DLX5 TAC1 RUNX3

Column: mmc4.xlsx-Peaks-DiffEnriched-Common-D3D5-Unnamed_6
Caption: including 691 peaks that were shared between day 3 and day 5 (Figure 4A; **Table S3**)  Table S3. Differentially enriched ATAC-seq peaks and clusters, related to Figure 4
Genes (405): LPP FAM163A QNG1 IKZF1 ISM2 RASGEF1A CAMK2D FECH ST8SIA2 GSK3B NES GNG12 KRT8 STON1-GTF2A1L SLC25A13 RGS17 TSPOAP1 CSE1L MAP3K13 IL27RA LCK PRKCH NR2F1 TNFSF8 LVRN ZNF658 LITAF XXYLT1 PCCB AUTS2 KIAA1217 RBFOX1 STXBP1 STPG1 CPNE2 SHCBP1 SORCS1 DSCAML1 MSR1 SCN5A MYLK UBAC1 PADI2 CORO2A UBXN11 ASAP1 HS3ST4 ZNF441 THOC2 ZFAND3 WWC1 USP32 SEMA3E MGME1 CTNNA2 MAML3 MTMR7 EPHB1 SLC28A1 DYNLT3 UBE2E2 GDF6 BIK PLCL1 USP54 BCAR3 SLC7A9 KCNJ9 PARK7 ATP9A ZNF568 ARHGAP10 STK3 MSI2 NBEA TAPT1 GRID1 SMAD7 CNTNAP5 KLF8 TMEM132C MANBA DGKB PRKG1 IGSF10 TRIM62 ATM SUSD6 CDK6 ANK1 ANKRD44 DHX35 ZNF248 UBL3 PTK7 CLRN2 SCARA3 ZNF274 CDKN3 MAPRE2 REEP1 AURKB CPNE4 RRM2 LINGO2 CFAP20 SOCS3 ZNF664 SLIT3 GABRG3 PLAC1 IER5 KIAA1671 EPHA7 FNDC7 SCN3A CFTR UPP2 TMEM170B PODXL MAP4 CLPSL2 FGF18 SLC25A26 DTWD2 PAPOLA RASSF8 KIF26A ASPSCR1 UPK1B INPP5A SVIL TNXB ZNF726 ADAM22 ZNF578 SPRR2F ART4 PTPRM WDFY4 KATNIP GLI2 H1-1 ZNF562 DELE1 AK5 RHPN2 PROKR2 SLC10A7 TRIM61 NATD1 PACRG HOXA11 DPYSL3 ADRA2C KIFC3 PREX1 FUT8 ATP8B1 NEGR1 MUC2 RNF220 THBS4 SHISA4 TRIM4 PLXDC1 EPB41L4A DTHD1 WDR41 ZNF444 COL6A5 EFNA5 SPPL2A LY6L NT5M SLC19A1 ARMCX1 NMNAT2 CCDC152 BTAF1 SLC2A3 NPSR1 RNF183 ITPK1 CDH3 KCTD15 ZC3H4 QRICH2 DDX27 TMEM168 CSNK1E MYLIP NEDD4 MYO16 KDM4B SNX9 FZD3 IQCJ-SCHIP1 TMEM232 LCMT1 GUCA2A ZNF37A TMEM131 CACNA1E CDH17 IRS2 NPAS1 CAGE1 MAT2B B3GALT1 FAM222A FANCC KLF13 FYB2 ATXN10 FRMD3 SLC25A18 ODAD4 UNC5D PTPRE TBC1D14 LSM10 CHST11 SMPD3 DHRSX TPSD1 TOGARAM2 TMEM177 SCN1B CYLC2 ABCB11 ATOH8 EYA1 CELF4 PC BABAM2 OLFM4 FGF16 IQSEC3 GPRC5C SLC29A1 MYT1L ARRB2 SPMIP8 LRRC37A2 POTEE TEX36 RXRA LRRC1 ANKRD66 AP2A2 GAB2 CNNM1 C2CD5 CLSTN2 UTRN DPYD IL34 NGFR SLC9A9 CARD11 CCSER1 DHX8 PARN DCUN1D2 SLC25A28 RORB DLGAP1 H2BC3 DEK PAX2 CDH19 NUAK1 NRXN3 SPTB ZSWIM6 PLPP3 MARCHF10 IFT74 TRABD2B CLPB NOX3 B3GNT7 CNTNAP2 PIP5K1B MYL10 TNKS PRR23E BLOC1S6 PKHD1 C1orf116 ATP10B FAM177B CAPZB MDFI SLC25A48 ZFYVE28 ZNF618 SLCO2A1 LDLRAP1 ARHGEF10L ERBB4 IL23R ESF1 IHO1 PPM1L PREX2 TMEM161B WNT7A EPB41 PLXNA2 TCP11L1 SOX30 GLIS1 CACNB2 ALDH7A1 CRISPLD2 IFI16 MST1R HDAC5 CEP131 PDGFA TSPAN18 MTM1 SMTNL2 C10orf90 RAB11FIP4 SLC24A3 PAWR TENM2 CCDC40 WWOX TPD52L1 GNAO1 RBMS1 PLPPR1 APP SPOCK3 VSTM2L PYGL COBL RAB11FIP1 EYS BDH1 DNAH12 PTPN14 CD93 FMNL3 SLC43A1 GMPR NFAM1 UPB1 SF3B1 MTUS1 ST6GALNAC3 RHEX ATP8B4 PALMD PLCL2 ZNF736 MLXIP MATN1 CAMK1D KDM6A PXDN PLCXD2 KCNIP4 IFNL3 GGTA1 WDTC1 TTC34 NDRG3 EEPD1 MRTFB ZNF439 ARHGAP39 KIF26B PHC2 EPHX4 ARHGEF18 INSC ETV4 BAIAP2 FRMD1 SYNC POLI GRB14 MAGEH1 RORA ASS1 MACROD2 TCF7L2 P3H4 CERS4 CTNNB1 DNM2 ANTXR1 KIRREL3 PRLR SLC20A2 ROBO1 ARPC1A CDC34 NPL LMX1B

Column: mmc4.xlsx-NC-D3-ATAC-Clusters-Unnamed_2
Caption: including 691 peaks that were shared between day 3 and day 5 (Figure 4A; **Table S3**)  Table S3. Differentially enriched ATAC-seq peaks and clusters, related to Figure 4
Genes (1311): ADAMTSL2 DUSP10 SRRM3 SEM1 ZNF697 MYLIP PRKN KANK4 NBEA SMPD3 ANKRD66 SUPT3H CLPSL2 PTPN3 RAB11FIP4 PALMD GABRG1 ATXN7L1 UNC93A SNX29 ABLIM2 CERS4 RNF183 LCK MAPRE2 UBXN11 NF2 CDC42EP1 UPB1 BIK LDB2 QRICH2 PAQR5 AK5 ODAD4 ANKS1A OSBPL1A GAB2 GNAO1 CTSA ESPN ZNF667 REEP1 NTM COL22A1 ASCC2 CAAP1 FA2H CYP11A1 SCN5A CACNG3 PKHD1 PREX1 LOC105373071 DNM2 DIS3L2 BBC3 OLFM4 LSM10 MAGI1 CCM2L ARMC9 PPM1L LOXHD1 IFT74 DAB2IP CDH26 CHRNA4 PLPPR1 MYO5B SLC25A28 PRKCZ ARHGEF19 ANO2 FOXP1 SLCO2A1 ARMCX1 EEPD1 FRMD3 TBC1D1 PTPN2 PITPNA EPHB2 PRRG2 GSDME IQSEC1 RASAL3 TMCC1 KRT82 MAMLD1 FAM177B DEK UBXN7 TRARG1 SMAD7 SGIP1 TSPAN9 EPG5 SLC25A26 KSR2 PCED1B GIMAP1-GIMAP5 SPSB1 EEFSEC CLTCL1 SOX15 MKLN1 CDC14B EXOC6B IL4R NUAK1 ADK ZFYVE28 PDZRN3 NSUN3 ESAM MBNL2 WDR70 AP2A2 DDAH1 PRDM12 POTEE SYCP2L PREX2 TSPAN18 PAX2 ZNF525 BBS9 TP53BP2 ZNF441 CSE1L ERBB4 GABRG3 CAGE1 TOGARAM2 HSH2D SMOC2 UPK1B MEF2D KCNIP4 DNER ST3GAL3 KHDRBS1 PRND INPP5A PDGFA SEMA4B DNAH7 ZNF568 TRIM38 ART4 ERCC4 DUSP8 GLI3 TRIM61 GCKR CNTNAP4 TMC1 TUB SACS FMN2 STARD10 MYO18A CAT CTNNB1 TRIM4 FAM222A TSC1 BMP2 SLC38A12 PODXL PPFIBP1 ELP3 IGDCC3 SOCS3 ANTXR1 CCK ZNF562 POP5 MAP4 CHST11 TSPAN17 POLI NOS1AP CRYL1 SEMA3A CTDSPL GMPR GUCY2D KLRG1 CDKAL1 RBFOX1 IKZF1 ANK1 QSOX1 RTN4RL1 LITAF ZNF578 PC ATP10B ELOVL6 ANKRD1 TOX3 SLC34A2 NRXN3 BANP PHACTR1 ZP1 HDC ATP9A ATXN10 B3GALT1 TEKT5 PTPRJ NKAIN2 LIMS1 IGSF22 ANK2 VDR INSC PRLR STK33 SIL1 CORO2A AOPEP PAPOLA ZBTB7C LY96 SESTD1 DIAPH1 ZDHHC11 GALNT17 ABCC5 ADAMTSL1 KLHDC10 PCSK5 KIF21B SPRR3 DNAH2 POLQ IQSEC3 POU2F3 PBX1 CPNE2 DTHD1 ZNF726 BICD2 BACH2 LYZ TSPOAP1 MPO SNTB1 SHANK1 CALN1 SLC2A14 NPTX2 MTCL1 ITGB4 TNFSF11 ALX4 STYXL2 XKRX IL2RB PXDN ATG4C DYNLT4 CLEC16A ADAM32 ZNF385C TBC1D2 PRTG CAPN1 TRIM62 HIPK2 SYT13 WWC1 SAP30L GAS1 COPZ2 RANBP6 FECH SRRM4 SLC25A48 BCAM PLCL2 MACIR ASAP1 AGTPBP1 SLC25A18 FARP1 ARFGAP3 B4GALNT3 METTL16 PDLIM2 FREM1 PDSS2 CCDC187 GEMIN6 ABCB11 MYT1L TRIB1 SLIT3 ZNF736 ZNF69 EBF2 PDXDC1 CUX1 CABLES1 NELL1 KIAA1217 WDFY4 NCKAP5L AHI1 LY6L FMN1 UNC5D EOMES CDH19 CARM1 MFAP3 IHO1 SVIL NXPH2 FGFR3 EXT2 PTPRN2 RAB40C NDST1 CHCHD4 C22orf31 SDC3 ARRB2 PRELID2 JAZF1 OPA3 DAD1 VPREB1 MVP ESRP1 ABCB4 FARP2 DCAKD MDFI PTH BCAR3 MLEC CAPN13 MARCHF4 GBE1 IL20RB HS6ST1 CLPB ZNF618 ZNF804B C10orf143 PLAC1 LSM14A CHST8 SYNE3 PTPRM CTTNBP2 MYH7B PARD3 ZNF395 YPEL2 KIFC3 CTPS2 ANO1 EPB41L4A FAM13A CTNND2 CBX6 SPOCK3 SLC9D1 DNAJC15 C11orf96 PDE7B PARK7 SERPINA5 ZNF483 IGSF21 DZIP1L AXIN2 NPFF RNGTT ALPK1 BTNL9 DHCR24 GPRC5C ARVCF FOXP4 MAL2 IL23R KRT8 RAB3B MIEF1 LSM4 LDLRAD3 CDCA7L SPSB4 ELF4 OLFM1 B3GNT7 NECTIN1 MID1 TMEM132C SDK2 VDAC2 CDYL SBF2 CNGB3 ATP2C2 NGLY1 DLGAP1 SCAP KCNK13 LRP1B EPHB3 GHRH WNT11 ANOS1 KIAA0586 RELL1 MLXIP NAA60 BOC USP47 ATM SLC45A3 HTR7 GJC2 ETV4 SCARA5 ZSCAN5A NES ARHGAP10 RBFOX2 DSCAML1 CACNB2 SLC1A6 GPATCH2 TEX36 NUP210 KIAA1328 DOCK2 RAB19 HPN MOK CUL1 A4GALT FOXP3 FMO4 CTNNA3 TEX51 GNG7 MACROD2 EXT1 IRS2 GLIS1 DPYD TMPRSS11E FGF18 MAP6 MAP2 FAM193A TMEM275 PHC2 DSEL HLCS SLC20A2 CADPS2 DMRT2 SCARF2 RGS7BP PLD2 UBIAD1 SLC2A3 VTCN1 MAP1B DOCK4 ST8SIA2 CYBRD1 ARHGEF18 UGT2B4 GRIN2B NDUFA12 ZNF248 ALK SLC10A7 PPARGC1A MDGA1 DAPL1 RRM2 TNIK UBAC1 DHX35 ESRRG SMOC1 CDON CCDC40 BCAS3 ECHDC1 MPST CALB1 TMEM229B NEURL3 DDX10 DELE1 RXRA IER5 ZNF439 TPK1 CHST6 MYO1C RASSF6 NAV2 SLC16A12 MN1 CACNA2D1 ITSN1 DOCK11 ACOX2 ATOH8 PALM2AKAP2 ACLY NEUROG1 FOXI1 ITGA9 CCSER1 SCARB1 ST3GAL1 MCPH1 CDC25B SLC28A1 UBE2G2 EFCAB12 KIF26A KLF8 RAD51B ABTB1 KCNT2 CPHXL TAF2 CD81 DDX18 TMEM106B PALD1 MOGAT2 LPP GRAMD1B CABCOCO1 DLC1 GFOD1 CRISPLD2 TRPV3 PLCH1 BAIAP2 MST1R PIP4K2A RAD54L SLC2A10 ARK2C ANKIB1 UBASH3B BCL11A ISM2 SEMA3E TSC22D2 SHROOM3 ZNF37A CAPN2 ITPR1 DCTD SHISAL1 PLXNC1 COL6A5 NPAS1 ARHGAP44 LMX1A ASPSCR1 PDE8A RNF220 MIXL1 TTC34 ASCL1 NEGR1 CRACD LRRC20 PLEKHG3 MTUS1 EPHA7 PRIMA1 SETBP1 PAQR7 ZNF664 ADCY9 SHISA6 HDAC8 NHSL1 SGCD DNAH12 ESRRB HUNK ASZ1 CHST15 CSMD2 PITPNM2 SPINT2 RHBDL3 MBP MYL10 PRKCG MORN3 RORA ADGRB2 EP400 MAT2B CPEB3 TANC1 PRR23E SRSF6 PLOD1 IL34 FANCC LHFPL3 PABPC4L CDH17 MAP3K13 CCDC152 PARN PRKCA GPT2 SCN11A EMX2 ITGAE PAX3 TESC TMEM61 OSBPL10 ROR1 EN1 TNKS LMO1 CLASP1 PLPP3 SULF2 SOBP EFHD2 DIP2C ITPRID1 FOLH1 SPPL2A ARF1 SLC29A1 AKT2 ADCY2 TNFSF8 LIMK1 PER2 FAM163A USP36 CACNA1E SLC6A17 STPG1 PLXNA4 SMTNL2 WNT3A FRMD4A KIFC2 MPPED2 MEX3C PABPC1L CNBD1 NAV1 LMLN UBL3 UTRN DLX4 EVA1C WDTC1 MAU2 USP32 ST6GALNAC3 CACHD1 POLR2F SHC3 BICRA IQCJ-SCHIP1 TMEM131 GALNT10 VCF2 GNG12 AHNAK TPD52 LOC105370092 MEAK7 PBX4 GSK3B CCDC13 PTPN14 KCP ATP8B4 PXDC1 CDH11 SHISA4 LEUTX GLI2 HMG20A TBC1D14 HSPG2 TRPC6 TOX2 SPNS3 SYT7 PPM1H PUS10 FCHO2 NET1 FUT2 CNTN5 KCNAB1 MTMR7 DTWD2 KCNN3 LNPK PRKG1 DDX1 CD6 SNAP91 SKAP1 WWOX SPMIP2 DGKB TFCP2L1 TAFA2 FAM174B CNGB1 BABAM2 BTAF1 RABEP2 HOXA11 UBE2E2 ANP32A STK3 NFIX ABCG2 RASGEF1A CATSPER3 CNTNAP2 IGFBP2 PADI2 PTPRT YIPF1 FYB2 SHCBP1 WDR41 SRGAP3 EXOC1 CAVIN3 EPB41 SCNN1A DIS3L TULP2 MTM1 DLX3 SPMIP8 ADAM22 TMEM161B ZNF850 PDIA5 CDH3 TMEM168 GALNT14 DYNLT3 ARHGEF4 GREB1 EPS8L1 DNTT LRMDA MICAL2 SLC7A9 ZNF407 PRRX1 KDM6A KCNK1 AXIN1 IRX4 NUDCD1 ATN1 ETV6 HERC4 PRELP ZNF274 TCERG1L ZFPM2 LHFPL6 SYNDIG1L ADCY5 SYTL5 ECE1 DCAF16 RBMS1 SUSD6 PAPPA FUT8 SLC25A13 SCN1B MED27 ELOVL5 SGPP2 GRM3 SLC24A3 TBC1D22A CNNM1 KIRREL3 KLB PRXL2A SYNC CCL26 TNR EPHB1 CASP9 SAMD12 CACNA2D3 QNG1 EFNA5 RIMBP2 PCDH11X CST8 ZMYM4 NPL PHF21B MAGEB3 KIAA1671 MRTFB CES5A ATIC ARPC1A ZNF658 GALNT16 SF1 CLEC3A IQCJ NOCT IGF1R KCNJ10 JAKMIP1 KLHL2 GRHL3 UVRAG BDH1 LDLRAP1 FBXO7 TCAF1 GTF2IRD1 ATG10 PLCL1 BMPER MIDEAS MRPL46 TEP1 PTPRE ATXN7L3 ITPR3 RAB3GAP2 GMCL2 AURKB MDH2 SLC43A1 CRB3 GREB1L CDCA5 SLC35E2B TCP11L1 RHPN2 MTUS2 SHISA9 DOCK6 DNAJC17 TMEM232 TLR4 GPLD1 PIP5K1B ITPR2 NOX3 SCN3A FNDC7 IL17RD CD93 LMX1B CFAP20 TOR3A GGTA1 LOC100129098 EGF ARHGAP24 WNK2 DYNC1H1 RAPGEF2 THNSL2 UPF1 RORB RANBP3L UNC13C ARHGEF10L NPHP4 IFI16 MAGEH1 PCNX2 IL1RAP MLYCD CASP1 PCDH9 VRK2 DKK4 APBB2 DDX27 DOK6 ESPL1 USP54 DAZAP1 CLSTN2 GDF6 INAVA IL27RA FGD4 ROBO1 LTK CD247 TFE3 COL13A1 CASP7 SH3RF1 NCKAP1 TENM2 CCDC150 PACS2 LAMA2 NAXD P2RX3 HIP1 WNT7A FOXO1 TPSD1 SNX9 NEBL SLC36A4 UPP2 CAMK2G CDH9 KCNJ9 ZC3H3 FOXO3 CAPZB SSC5D PRF1 ANKRD6 MUC2 TUG1 GRID1 TNXB CPLX2 C2orf92 RAPGEF3 SAFB RREB1 TDRD9 SPMIP5 MAN1A2 ZHX2 FRMD1 FZD3 TMPRSS15 PARVB MKI67 CREBBP CLIP1 HS6ST3 SEZ6L TMEM130 HS3ST4 RIMS1 GC IGF2BP2 EYA1 SLC25A12 GYPC CTNNA2 ITPK1 SLC35F4 PAX5 CA10 STON1-GTF2A1L PYGL ZEB2 PLCXD2 FBXL2 SLC19A1 CUX2 SPRED2 HPS4 NPSR1 HSPA12A UTS2 BMP5 ZSWIM6 ARHGEF2 RGPD8 ANKRD11 XXYLT1 CTSC SYBU ANKRD44 IFNAR1 NMNAT2 KCNK9 CREB5 PAWR ALG10B SORCS1 LDLRAD4 THOC2 RHEX TMEM135 MED15 KHDRBS2 CDHR3 AGPAT3 UNC79 TAFA4 F13A1 THBS4 SPTB STXBP1 CORO2B MAL DHRSX ADRA2C PLXNA1 SH3YL1 KLF13 LRRC37A2 ZNF638 PCCB KDF1 WWTR1 PCDH8 MFHAS1 IGFBP6 AMOTL2 LMBRD1 ADARB1 DPYSL3 TSPAN1 EPHX4 PTCHD4 H2BC3 NCOR2 AUTS2 SLCO4C1 DNAI7 UNC5A GRM7 NATD1 ESF1 ZZEF1 EHMT1 ZFAND3 C2CD5 CACNA1C KCNQ4 CSNK1E LMO3 TSPAN11 TTC29 PLXNA2 KIAA1549 PTK7 SCARA3 KIF26B PACRG ELL BRD1 LINGO2 HDAC5 TNS3 MANBA P3H2 GRB14 PDE4D NECAB1 RGS17 LRBA FMNL3 PRKCB FARSB IRF1 TFEB DPCD RAB31 PGAP6 NRAP PROKR2 TMEM170B PDE7A CUL5 ABR PIK3R2 KALRN KIAA0319 EYS MYO7A DLG2 BLOC1S6 TPD52L1 RAP1GAP2 KCNMA1 ZSCAN18 RALY KCND3 SLC8B1 PLXNB2 NRG2 COBL SYCP1 LCOR CFAP58 STXBP5L MSR1 CDC34 PPP3CC ASS1 ATPSCKMT RAB11FIP1 POU6F2 SLC9A1 KATNIP ADAM10 LAMA4 TCF7L2 ADAMTS17 IZUMO2 MYO16 FGF16 PIPOX FRMPD3 ACER2 ARHGAP39 OTOG ZNF532 CNTNAP5 NGFR CPNE4 MAML3 PDE6B TMEM177 DLEU7 IRAG1 GABBR1 SLC24A2 PCP4 DLGAP2 CDKN3 CFTR ENTPD4 CHRM3 NDRG3 PEX14 SOX30 SLC45A4 ZNF519 LARGE2 CDS2 CIROP ABL1 IGSF10 VCAM1 NRP2 MAGI2 CCDC33 CDH1 FOLR1 VSTM2L KCTD15 ZC3H4 C1orf116 ROBO2 CAMK2D BKGD PRKCH C1orf210 KLF17 TMEM108 NFKB1 FOXI2 NFIL3 AGTR1 RBPMS MCHR1 RCOR1 ITGA8 FHDC1 CERS6 PTPRR ATP8B1 OXCT1 IFNL3 WASF2 SDK1 TAPT1 MARCHF10 KDM4B ARSG COMMD1 ZSCAN1 RBFOX3 RIC1 MAP4K3 SYPL1 ABTB2 PAX7 SS18 ASIC2 RASSF8 GBF1 SLC9A9 PXYLP1 ID4 IL6R RPH3AL VPS26C GUCA2A RPS6KA4 CELF4 VAV2 DKK3 CEP131 MTHFD1 MATCAP1 APP NEDD4 LRRC4C NRDE2 LCMT1 TENM4 CYLC2 NFAM1 KRT23 LRRC1 MGME1 SH3BP1 CAMK1D FAT3 CIMIP6 OR13C8 CLRN2 USPL1 SS18L1 EPCAM MYLK NR2F1 ZNF444 SPRR2F ALDH7A1 TRIM7 TOM1L2 ZNF710 P3H4 FGD2 SPOCK2 CARD11 CA8 DHX8 SCUBE1 PLXDC1 GREM1 SF3B1 TCTN1 MSI2 PHIP SMIM35 KNDC1 CRABP1 PHLDB2 KLF12 DISP1 GK2 BICD1 IQCE MATN1 DCUN1D2 TRABD2B SPPL3 CDK6 H1-1 NKAIN1 SLC44A3 C10orf90 RBM19 NT5M ZBTB43 SRARP TRIM55 RRM2B HSBP1L1 VSNL1 RIPOR3 LVRN ACTRT2 ZSCAN23 CPNE8
